Paper: PMC11809565
Gene lists read by software from the paper's tables and supplementary files (Rummagene). Names were converted to human gene symbols, whatever the organism studied; row order is not kept.

Column: WO-28-55533-s001.xlsx-S_Table_7-Unnamed_4
Genes (76): ABCG2, ADH1A, ADH1B, AHCYL2, AK1, AKR1B10, AQP8, AQP9, C7, C8G, CA9, CCNB1, CCR1, CD22, CD36, CDH3, CHI3L1, CHP2, CLCA4, CLU, COL1A1, COL4A1, CPB1, CPNE8, CR2, DHRS9, DUSP4, EDN3, ENTPD5, ETV4, FAP, FFAR4, FLT1, FMO4, GCNT3, GHR, GPAT3, HSD11B2, HSD17B2, IGF1, IL1R2, IL6R, INHBA, LDHD, MAOA, MMP12, MT1A, MT1B, MT1E, MT1F, NHERF4, NR3C2, PCSK2, PCSK5, PDE6A, PITX2, PLCD1, PPARGC1A, SCNN1B, SELENBP1, SERPINE1, SFRP1, SIM2, SLC11A2, SLC26A2, SLC26A3, SLC30A10, SLC39A10, SLC4A4, SMPD1, SULF1, TGFBI, TRIB3, TRPM6, UGT1A8, UGT2B17

Column: WO-28-55533-s001.xlsx-S_Table1-Unnamed_1
Genes (372): ABCA8, ABCB1, ABCG2, ADAMDEC1, ADAMTS4, ADGRL3, ADH1A, ADH1B, ADH1C, ADORA3, ADTRP, AGT, AHCYL2, AK1, AKAP19, AKR1B10, ALDOB, AMH, AMPD1, ANGPT2, ANGPTL1, ANLN, AQP8, AQP9, ARG2, ARHGEF39, ARID3A, ARL14, ASIC1, AXIN2, AZGP1, BCAS1, BCL2L10, BHLHE41, BRINP3, BTNL8, C7, C8G, CA1, CA2, CA4, CA7, CA9, CADPS, CAPN13, CARD14, CCDC68, CCNB1, CCR1, CD163L1, CD177, CD22, CD27, CD36, CDA, CDC25B, CDCA7, CDH19, CDH3, CDHR2, CDHR5, CDKN2B, CEACAM7, CENPA, CEP20, CEP72, CES2, CFB, CFD, CHGA, CHGB, CHI3L1, CHL1, CHP2, CHRNA5, CILP, CKAP2L, CKB, CLCA4, CLDN23, CLDN8, CLEC10A, CLEC3B, CLIC5, CLU, CMSS1, COL1A1, COL4A1, COL4A6, COLEC12, COXFA4L3, CPB1, CPM, CPNE8, CR2, CRIPTO, CTHRC1, CWH43, CXCL1, CXCL11, CXCL12, CXCL2, CXCL3, CXCL5, CXCL6, CXCL8, CXCR2, CYP4X1, DDIT4, DEFA6, DHRS11, DHRS9, DISP2, DKK1, DLGAP5, DNASE1L3, DPEP1, DPT, DSC2, DUSP14, DUSP4, EDN3, EGFL6, ENTPD5, ENTREP1, EPHX4, ESM1, ETHE1, ETV4, F13A1, FABP2, FABP4, FABP6, FAM3B, FAM89A, FAP, FCRLA, FDCSP, FEV, FFAR4, FGFBP1, FLT1, FMN2, FMO4, FPR1, FUCA1, FXYD1, FXYD3, GCG, GCNT3, GDF15, GHR, GLYATL1, GNG7, GPAT3, GPR15LG, GPRIN2, GPT, GPT2, GUCA2A, GULP1, GZMB, HEPACAM2, HHLA2, HIGD1A, HILPDA, HOXB7, HOXD10, HPGD, HSD11B2, HSD17B2, IFITM1, IGF1, IGSF9, IL11, IL1B, IL1R2, IL23A, IL6, IL6R, INHBA, INSL5, ISL1, ITLN1, ITM2A, ITM2C, JCHAIN, KIAA0408, KIF20B, KRT17, KRT19, KRT20, KRT23, KRTAP13-2, KRTAP4-1, LAMA1, LDHD, LGALS2, LGALS4, LGI1, LRP8, LRRC19, LTK, LY6G6D, MALL, MAOA, MAP3K20, MATN2, MEP1A, MFAP2, MFAP5, MMP1, MMP11, MMP12, MMP28, MMP3, MMP7, MS4A12, MT1A, MT1B, MT1E, MT1F, MT1G, MT1H, MTHFD1L, MYC, MYOC, NCOA7, NEBL, NEU4, NEUROD1, NHERF4, NR3C2, NR5A2, NXPE4, OGN, ORC6, OTOP2, OTX1, PAICS, PCOLCE2, PCSK2, PCSK5, PDCD4, PDE6A, PDE9A, PDGFD, PDPN, PHLDA1, PITX2, PKIB, PLA2G10, PLAAT2, PLAC8, PLAU, PLCD1, PLCL2, PLEKHS1, POU2AF1, PPARGC1A, PRDX6, PSAT1, PTGDR2, PTGS2, PTN, PTPRH, PTTG1, PUS7, PYY, RAB37, RCAN2, REG3A, REP15, RETREG1, RHBDL2, RHOF, RNF112, ROR1, S100A2, S100A8, S100A9, SAA1, SAA2, SAMD9, SCEL, SCGB2A1, SCGN, SCIN, SCNN1B, SDCBP2, SECTM1, SELENBP1, SELENOP, SERPINE1, SFRP1, SGK1, SGK2, SIDT1, SIM2, SLC11A2, SLC17A4, SLC22A3, SLC26A2, SLC26A3, SLC30A10, SLC39A10, SLC4A4, SLC60A1, SLC6A20, SLCO4A1, SMIM14, SMPD1, SMPDL3A, SNTB1, SORD, SOSTDC1, SOX9, SP5, SPIB, SPINK5, SRPX, SST, ST6GALNAC6, STAP1, STC1, STRA6, STYK1, SULF1, SULT2B1, TACSTD2, TAFA5, TBX10, TBX3, TCN1, TDO2, TESC, TGFBI, TIPIN, TMCC3, TMEM132A, TMEM35A, TMIGD1, TMT1A, TNFRSF17, TNFSF9, TNXB, TOP1MT, TPD52L1, TPX2, TRIB3, TRIM36, TRIP13, TRPM6, TSLP, TSPAN1, TSPAN7, TUBAL3, UBE2C, UGP2, UGT1A8, UGT2B17, ULBP2, VEGFD, VIPR1, VLDLR, VSIG2, VSNL1, WNT2, WNT5A, ZG16, ZMAT1, ZNF575
